Gene lists read by software from the paper's tables and supplementary files (Rummagene). Names were converted to human gene symbols, whatever the organism studied; row order is not kept.

Genes (7): CSF1, CCL2, CX3CL1, CCL5, VEGFA, CCN2, TIMP1
Column: v1.xml-Table_1-FACTOR

Paper: PMC5313325
